Source: Rummagene, which extracts columns of genes from supplementary tables. Genes are given as human symbols even where the study used another organism, and not in the table's order.

Genes (5): NRAS, KRAS, ALK, ROS1, EGFR
Column: nihms662348.nxml--Oncogenic

Paper: PMC4490141
